Gene lists read by software from the paper's tables and supplementary files (Rummagene). Names were converted to human gene symbols, whatever the organism studied; row order is not kept.

Genes (6): ABCB9 ABCD3 COL4A2 SLC7A7 ADORA1 FOS
Column: 41416_2019_589_MOESM1_ESM.docx-1-Leading_Edge_Genes
Caption: Full-face tissue sections (Supplementary Fig. **1a–c**)  Supplementary Tables and Figures

Paper: PMC6889395
